Source: Rummagene, which extracts columns of genes from supplementary tables. Genes are given as human symbols even where the study used another organism, and not in the table's order.

Genes (18): MMP7, FXYD1, FNDC1, XDH, ADGRE1, MGP, PLTP, IDO1, CA1, ROR2, CILP, HTRA3, APOE, TGM2, VSIG4, PMEPA1, FCN2, STEAP4
Column: mBio.01605-18.nxml--Gene_symbol
Caption: 23 transcripts that were differentially abundant between high- and low-lesion animals at 28 dpi (**Table 4**)  Differentially abundant gene transcripts between high- and low-lesion animals at 28 days postinfectionXDHMMP7ADGRE1FNDC1VSIG4STEAP4FXYD1PLTPIGLV-12MGPHTRA3CILPTGM2IDO1IGLV-10IGLCFCN2ROR2APOETMEPAICA1

Paper: PMC6355989
